Paper: PMC6090508
Source: Rummagene, which extracts columns of genes from supplementary tables. Genes are given as human symbols even where the study used another organism, and not in the table's order.

Column: SCT3-7-602-s003.docx-0-Gene
Caption: Supporting Information Tables  Click here for additional data file
Genes (10): VCAN GAPDH GBP4 KCNE3 CCNB1 SELP KCNQ5 RUNX3 PIEZO2 CDC6

Column: SCT3-7-602-s003.docx-1-Gene_Symbol
Caption: Supporting Information Tables  Click here for additional data file
Genes (16): IL33R KCNQ5 DNMT3B SMAD3 ANGPT1 CXCL8 GBP2 GNG4 MTHFD1 CDC6 ICAM1 BRI3BP TOP2A SETBP1 BRIP1 MCM10

Column: SCT3-7-602-s003.docx-2-Gene_Symbol
Caption: Supporting Information Tables  Click here for additional data file
Genes (20): SKIL VCAN F13A1 CCR7 SETBP1 STAB1 HES1 RNASE6 RGS1 RUNX3 CD38 MRC1 FCAR GBP4 ADAMDEC1 NAIP MED12L RASGEF1B FGL2 SCN3A

Column: SCT3-7-602-s003.docx-3-Gene_Symbol
Caption: Supporting Information Tables  Click here for additional data file
Genes (17): EPSTI1 TNFAIP3 TLR3 CRHBP RAB27B FYB1 MSMO1 SELP CSF1 EPX SIGLEC6 PTGER3 SPTBN1 PPBP THBS1 SKIL GBP4
